Paper: PMC8129546
Source: Rummagene, which extracts columns of genes from supplementary tables. Genes are given as human symbols even where the study used another organism, and not in the table's order.

Column: fphar-12-665398.nxml--Gene
Caption: Cycler system (Roche, Switzerland) was adopted for analysis, with GAPDH being an endogenous control. **Table 2**  Primers for real-time PCRNLRP3IL1βIL18TNFBaxBcl2CYCSCASP8CASP3
Genes (6): CASP3, CASP8, CYCS, IL18, NLRP3, TNF
